Gene lists read by software from the paper's tables and supplementary files (Rummagene). Names were converted to human gene symbols, whatever the organism studied; row order is not kept.

Genes (7): ACTB, DNMT3A, AKT1, KDM1A, DNMT1, EZH2, HDAC1
Column: cmar-10-5349.nxml--Gene
Caption: analysis system (American BioInnovations, Sparks, MD, USA). Real-time PCR primer sequences are shown in **Table 2**  Primer sequences for RT-PCRHOTAIRDNMT1DNMT3AHDAC1PI3KAKTLSD1EZH2mTORACTB

Paper: PMC6225916
